Paper: PMC9842679 (part 4 of 6)
Gene lists read by software from the paper's tables and supplementary files (Rummagene). Names were converted to human gene symbols, whatever the organism studied; row order is not kept.

Column: 41421_2022_490_MOESM12_ESM.xlsx-Cardiomyocyte_Regulon_Activity-Unnamed_1
Caption: from HCM (adjusted P-value < 0.05, Wilcoxon rank-sum test; Supplementary Fig. S5 and Table **S11**)  Table S11
Genes (246): AHCTF1 AHR AR ARID3A ARID5B ARNT ATF1 ATF2 ATF4 ATF6B ATF7 BACH1 BANP BBX BCL11A BCLAF1 BDP1 BHLHE40 BHLHE41 BPTF BRCA1 BRF1 CBFB CEBPB CEBPD CHD2 CLOCK CNOT4 CREB1 CREB3L1 CREB3L2 CREB5 CREBL2 CREM CTCF CUX1 CUX2 DDIT3 E2F3 E2F4 E2F5 E2F6 E4F1 ELF1 ELF2 ELK3 ELK4 ENO1 EP300 ERF ESRRA ESRRB ESRRG ETS1 ETS2 ETV3 ETV6 EZH2 FLI1 FOSL2 FOXJ2 FOXJ3 FOXK1 FOXN2 FOXN3 FOXO1 FOXO3 FOXP1 FOXP2 FOXP4 GABPA GABPB1 GBX1 GMEB1 GTF2IRD1 GTF3C2 H2BC15 HCFC1 HDAC2 HDAC6 HESX1 HIF3A HINFP HLF HMGB2 HMGN3 HSF1 IRF1 IRF2 IRF3 IRF6 IRX6 JAZF1 JDP2 JUN JUNB JUND KAT2A KDM5A KDM5B KLF13 KLF15 KLF3 KLF6 MAFG MAFK MAX MAZ MEF2A MEF2B MEF2C MEF2D MEIS1 MEIS2 MGA MLX MXD1 MXI1 MYBL1 NELFE NFATC1 NFATC2 NFE2L1 NFE2L3 NFIA NFIB NFIC NFYA NFYB NFYC NR1H3 NR2C1 NR2C2 NR2F6 NR3C1 NR4A1 NRF1 OVOL2 PBX1 PBX3 PGR PHF8 PML POLR2A POLR3A POU2F1 POU6F2 PPARA PPARD PPARG PPARGC1A PUM3 RAD21 RARA RARB RB1 RBBP5 RCOR1 REST RFX1 RFX2 RFX3 RORA RREB1 RUNX2 RXRA RXRB SAP30 SETDB1 SIN3A SIX5 SMAD1 SMAD9 SMARCA4 SMARCA5 SOX5 SOX6 SP1 SP2 SP3 SP4 SREBF1 SREBF2 SRF STAT1 STAT3 SUPT20H TAF1 TAF7 TBL1XR1 TBP TBX20 TBX3 TBX5 TCF3 TCF4 TCF7 TCF7L1 TEAD2 TEAD3 TEF TF TFAP4 TFDP1 TFE3 TFEB TGIF1 TGIF2 THRA TIMM8A TP53 TRPS1 UBE2K USF2 XBP1 XRCC4 YY1 ZBTB17 ZBTB37 ZBTB7A ZBTB7B ZEB1 ZFHX3 ZFX ZFY ZKSCAN7 ZMIZ1 ZNF121 ZNF143 ZNF148 ZNF233 ZNF263 ZNF274 ZNF358 ZNF362 ZNF384 ZNF484 ZNF568 ZNF614 ZNF671 ZNF713 ZNF76 ZNF768 ZNF780B ZNF84 ZNF91

Column: 41421_2022_490_MOESM12_ESM.xlsx-Cardiomyocyte_Regulon_Target-Unnamed_0
Caption: from HCM (adjusted P-value < 0.05, Wilcoxon rank-sum test; Supplementary Fig. S5 and Table **S11**)  Table S11
Genes (341): AHCTF1 AHR AR ARID3A ARID5B ARNT ATF1 ATF2 ATF4 ATF6B ATF7 BACH1 BACH2 BANP BBX BCL11A BCL6 BCLAF1 BDP1 BHLHE40 BHLHE41 BPTF BRCA1 BRF1 CARF CBFB CDK2AP1 CEBPB CEBPD CEBPZ CHD1 CHD2 CLOCK CNOT4 CREB1 CREB3L1 CREB3L2 CREB5 CREBL2 CREM CTCF CUX1 CUX2 DDIT3 DIS3 E2F3 E2F4 E2F5 E2F6 E2F8 E4F1 ELF1 ELF2 ELK3 ELK4 ENO1 EP300 ERF ESRRA ESRRB ESRRG ETS1 ETS2 ETV3 ETV6 EZH2 FLI1 FOSL2 FOXJ2 FOXJ3 FOXK1 FOXN2 FOXN3 FOXO1 FOXO3 FOXP1 FOXP2 FOXP4 GABPA GABPB1 GATA4 GBX1 GLIS3 GMEB1 GTF2B GTF2IRD1 GTF3C2 H2BC15 HCFC1 HDAC1 HDAC2 HDAC6 HESX1 HIF3A HINFP HLF HLTF HMGB2 HMGN3 HSF1 ID2 IRF1 IRF2 IRF3 IRF6 IRX6 JAZF1 JDP2 JUN JUNB JUND KAT2A KDM5A KDM5B KLF12 KLF13 KLF15 KLF3 KLF6 MAFG MAFK MAX MAZ MEF2A MEF2B MEF2C MEF2D MEIS1 MEIS2 MGA MLX MNT MRPL1 MXD1 MXI1 MYBL1 NELFE NFATC1 NFATC2 NFATC3 NFE2L1 NFE2L2 NFE2L3 NFIA NFIB NFIC NFIL3 NFIX NFKB1 NFYA NFYB NFYC NR1H2 NR1H3 NR2C1 NR2C2 NR2F6 NR3C1 NR4A1 NRF1 NUAK1 OVOL2 PBX1 PBX3 PGR PHF8 PML POLR2A POLR3A POU2F1 POU6F1 POU6F2 PPARA PPARD PPARG PPARGC1A PRDM6 PUM3 RAD21 RARA RARB RB1 RBBP5 RCOR1 REL REST RFX1 RFX2 RFX3 RIOK2 RORA RORB RORC RREB1 RUNX2 RXRA RXRB SAP30 SETDB1 SIN3A SIX5 SMAD1 SMAD9 SMARCA4 SMARCA5 SMARCB1 SMC3 SOX4 SOX5 SOX6 SP1 SP2 SP3 SP4 SPI1 SREBF1 SREBF2 SRF STAT1 STAT3 STAT6 SUPT20H SUZ12 TAF1 TAF7 TBL1XR1 TBP TBX20 TBX3 TBX5 TCF12 TCF24 TCF3 TCF4 TCF7 TCF7L1 TCF7L2 TCFL5 TEAD2 TEAD3 TEF TF TFAP4 TFDP1 TFE3 TFEB TGIF1 TGIF2 THRA TIMM8A TMEM33 TOB2 TP53 TRIM69 TRPS1 UBE2K UBTF USF2 WRNIP1 XBP1 XRCC4 YY1 ZBTB17 ZBTB37 ZBTB7A ZBTB7B ZEB1 ZFHX2 ZFHX3 ZFP1 ZFP2 ZFX ZFY ZHX3 ZKSCAN7 ZMIZ1 ZNF112 ZNF121 ZNF140 ZNF143 ZNF148 ZNF160 ZNF197 ZNF217 ZNF219 ZNF233 ZNF234 ZNF235 ZNF236 ZNF253 ZNF263 ZNF266 ZNF274 ZNF28 ZNF334 ZNF341 ZNF343 ZNF358 ZNF362 ZNF384 ZNF425 ZNF426 ZNF43 ZNF430 ZNF431 ZNF484 ZNF502 ZNF516 ZNF554 ZNF557 ZNF558 ZNF564 ZNF568 ZNF569 ZNF570 ZNF583 ZNF614 ZNF627 ZNF639 ZNF655 ZNF667 ZNF670 ZNF671 ZNF677 ZNF706 ZNF709 ZNF713 ZNF714 ZNF727 ZNF76 ZNF768 ZNF772 ZNF773 ZNF774 ZNF780B ZNF787 ZNF8 ZNF821 ZNF83 ZNF84 ZNF91

Column: 41421_2022_490_MOESM16_ESM.xlsx-HCM1220B_SC0_vs_SC1-gene
Caption: the dysregulated genes and pathways in fibrotic versus non-fibrotic regions were identified (Supplementary Tables **S15**)  Table S15
Genes (94): ACTA1 ACTB ACTG1 ADIRF AEBP1 APOD ASPN B2M BGN C1R C7 CCDC80 CD74 CFD CFH COL1A1 COL1A2 COL3A1 COL6A1 COL6A2 COMP CRIP1 CSRP3 CST3 DCN EEF1A1 ENG FABP3 FBLN1 FMOD FN1 FTL GSN HLA-B IFI27 IFITM3 IGFBP7 ISLR ITM2B LGALS1 LRP1 LTBP2 LTBP4 LUM MFGE8 MGP MT-ATP6 MT-ATP8 MT-CO1 MT-CO3 MT-CYB MT-ND3 MT-ND4L MT-ND5 MYL12A MYL6 PI16 PLAC9 PLN POSTN PRELP PTMA RNASE1 RPL10 RPL13 RPL13A RPL18 RPL18A RPL28 RPL3 RPL36 RPS11 RPS15 RPS19 RPS3 RPS9 S100A4 S100A6 SERPINE2 SERPINF1 SERPING1 SFRP4 SLC25A4 SORBS2 SPARC SPARCL1 TAGLN THBS4 TIMP1 TIMP3 TMSB10 TMSB4X TNXB VIM

Column: 41421_2022_490_MOESM16_ESM.xlsx-HCM1220C_SC0_vs_SC1-gene
Caption: the dysregulated genes and pathways in fibrotic versus non-fibrotic regions were identified (Supplementary Tables **S15**)  Table S15
Genes (125): A2M ACTA1 ACTB ACTG1 ADIRF AEBP1 APOD ASPN ATP5F1C B2M BGN C1QA C1R C1S C7 CCDC80 CCN2 CD74 CD81 CFD CFH COL1A1 COL1A2 COL3A1 COL6A1 COL6A2 COMP COXFA4 CRIP1 CSRP3 CST3 DCN DPT EEF1A1 EFEMP1 ENG FABP3 FBLN1 FBLN2 FLNA FMOD FN1 FTL GSN HLA-A HLA-B HLA-DRA HLA-E IFI27 IFITM3 IGFBP6 IGFBP7 ISLR ITM2B LGALS1 LPL LRP1 LTBP2 LTBP3 LTBP4 LUM MFAP4 MFGE8 MGP MMP2 MPC1 MT-ATP6 MT-ATP8 MT-CO3 MT-ND3 MT-ND4L MT-ND5 MXRA8 MYL12A MYL6 MYOZ2 NBL1 PI16 PKP2 PLAC9 PLN POSTN PRELP PTMA PTMS RNASE1 RPL10 RPL13 RPL13A RPL18 RPL18A RPL28 RPL3 RPL36 RPL7A RPS11 RPS15 RPS19 RPS2 RPS3 S100A11 S100A4 S100A6 SELENOM SELENOP SERPINE2 SERPINF1 SERPING1 SFRP4 SH3BGRL3 SLC25A4 SMOC2 SORBS2 SPARC SPARCL1 TAGLN TAGLN2 THBS4 TIMP1 TIMP2 TIMP3 TMSB10 TMSB4X TNXB VIM

Column: 41421_2022_490_MOESM16_ESM.xlsx-HCM1225D_SC0_vs_SC1-gene
Caption: the dysregulated genes and pathways in fibrotic versus non-fibrotic regions were identified (Supplementary Tables **S15**)  Table S15
Genes (447): A2M ABI3BP ACAT1 ACTA1 ACTB ACTG1 ADH1B ADIRF ADPRHL1 ADSS1 AEBP1 AFG3L2 AHNAK ALDOA ANAPC16 ANXA2 AOPEP APOBEC2 APOD AQP1 ASPN ATP1A3 ATP1B1 ATP2A2 ATP5F1B ATP5F1C ATP5F1E ATP5IF1 ATP5MC3 ATP5ME ATP5MF ATP5MG ATP5MJ ATP5MK ATP5PB ATP5PD ATP5PF ATP5PO ATPAF1 B2M BEX3 BGN BNIP3 BOLA3 BZW2 C12orf57 C1QA C1R C1S C3 C7 CALD1 CAMTA1 CASQ2 CAST CAVIN1 CCDC80 CCL14 CCN2 CCN5 CD151 CD63 CD74 CD81 CDH13 CDH2 CDIN1 CFD CFH CFL1 CFL2 CHCHD3 CHPF CILP CISD1 CKMT2 CLDN5 CLU COL14A1 COL18A1 COL1A1 COL1A2 COL3A1 COL6A1 COL6A2 COL6A3 COMP COX17 COX20 COX4I1 COX5A COX6C COX7B COX7C COXFA4 CPT1B CRIP1 CRLF1 CRYAB CRYM CS CSRP1 CSRP3 CST3 CTSD CWC15 CXCL12 CYBRD1 CYCS DBI DCAF6 DCN DECR1 DLD DNAJC19 DPT DSP DTNA ECM1 EEF1A1 EEF1D EEF1G EFEMP1 EGFL7 EIF1AY EIF1B ELOC EMILIN1 ENG ENO3 EPB41L2 ETFA FABP3 FAM162A FAU FBLN1 FBLN2 FBLN5 FBN1 FBXO32 FCGRT FGF12 FHL2 FITM1 FITM2 FKBP3 FLNA FMC1 FMOD FN1 FRZB FSTL1 FTL G0S2 GAS6 GCSH GJA1 GLRX5 GOT1 GOT2 GPX3 GPX4 GSN GTF3A GUK1 H1-10 HADH HADHB HEBP2 HIGD1A HLA-A HLA-B HLA-C HLA-E HMCN2 HMGN3 HSPA9 HSPB3 HSPB8 HSPE1 HSPG2 ID3 IDH2 IFI27 IFITM2 IFITM3 IGFBP2 IGFBP4 IGFBP6 IGFBP7 INMT ISCU ISLR ITM2B KGD4 KLHL24 LAMB2 LAMTOR5 LAPTM4B LDB3 LDHB LGALS1 LHFPL6 LMNA LMO7 LMOD2 LMOD3 LPL LRP1 LRRC2 LRRC39 LTBP2 LTBP3 LTBP4 LUM LY6E MAPKAPK3 MASP1 MDH1 MFAP4 MFGE8 MFN2 MGP MICOS10 MIF MLF1 MLIP MMP2 MPC1 MPC2 MRC2 MRPL21 MRPL33 MRPL51 MRPS15 MRPS21 MRPS33 MT-ATP6 MT-ATP8 MT-CO1 MT-CO2 MT-CO3 MT-CYB MT-ND3 MT-ND4L MT-ND5 MT-ND6 MT1X MTIF3 MXRA5 MXRA7 MXRA8 MYH6 MYL12A MYL6 MYL9 MYLK3 MYOM2 MYOZ2 NBL1 NDRG4 NDUFA1 NDUFA10 NDUFA12 NDUFA5 NDUFA6 NDUFA8 NDUFAB1 NDUFB1 NDUFB10 NDUFB3 NDUFB4 NDUFB5 NDUFB6 NDUFC1 NDUFS1 NDUFS2 NDUFS3 NDUFS4 NDUFS5 NEBL NIPSNAP2 NMRK2 NNT NPDC1 NPPA NPPB NUDT4 NUPR1 OGN OXCT1 P4HB PAIP2B PALMD PCBD1 PCOLCE PDCD5 PDE1C PDE3A PDE4DIP PDHA1 PDHB PDLIM5 PEBP4 PFKM PGM1 PHYH PI16 PKIA PKP2 PLAC9 PLD3 PLN PLTP PLVAP PODN PPM1K PPP1R12B PPP1R1A PRDX3 PRELP PRKAA2 PSAP PTGIS PTMA PTMS PTN QKI RAB21 RABAC1 RACK1 RAD23A RARRES2 RBM24 RBPMS2 RCAN2 RETREG1 REXO2 RHOC RHOQ RNASE1 RPL10 RPL13 RPL13A RPL15 RPL18 RPL18A RPL28 RPL3 RPL35 RPL36 RPL3L RPL7 RPL7A RPL8 RPLP0 RPLP1 RPLP2 RPS10 RPS11 RPS15 RPS17 RPS19 RPS2 RPS28 RPS3 RPS5 RPS9 RPSA RTRAF RWDD1 RYR2 S100A11 S100A13 S100A4 S100A6 SDHB SDHD SEC61G SELENOK SELENOM SELENOP SERF2 SERPINF1 SERPING1 SFRP4 SGCG SH3BGRL3 SH3RF2 SLC16A7 SLC25A4 SLC2A4 SLC8A1 SLIRP SLMAP SMDT1 SMIM30 SMPX SMYD1 SMYD2 SOD3 SORBS2 SPARC SPARCL1 SPTBN1 SSC5D SSR4 STAB1 SUCLG1 TACC2 TAGLN TAGLN2 TBCA THBS4 TIMP1 TIMP2 TIMP3 TMEM14B TMEM182 TMOD1 TMSB10 TMSB4X TNNI3 TNXB TPM1 TRDN TRIM63 TSPO TTN TUBA1B TXLNB UGP2 UQCC5 UQCR10 UQCRB UQCRH UQCRQ VCAN VDAC1 VDAC2 VDAC3 VIM VWF YBX1 YBX3 YWHAE ZNF91

Column: 41421_2022_490_MOESM16_ESM.xlsx-HCM1268A_SC2_vs_SC0-gene
Caption: the dysregulated genes and pathways in fibrotic versus non-fibrotic regions were identified (Supplementary Tables **S15**)  Table S15
Genes (200): ACTB ACTG1 ACTN2 ADIRF AEBP1 AGT AHNAK APOA1 APOD ASPN BGN C1R C7 CALD1 CAPNS1 CAVIN1 CCDC80 CCN2 CD151 CD63 CD74 CD81 CD99 CFD CFH CILP CLU CMYA5 COL14A1 COL18A1 COL1A1 COL1A2 COL3A1 COL6A1 COL6A2 COMP CRIP1 CSRP3 CST3 CYB5R3 DCN DES DKK3 DPT DST ECM1 EEF1A1 EEF1D EEF1G EEF2 ENG F2R FBLN1 FBLN2 FBN1 FLNA FLNC FMOD FN1 FSTL1 FTL GAS6 GSN HLA-A HSPB1 HSPB7 HSPG2 IGFBP5 IGFBP7 ISLR ITGA7 KIF1C LAMA2 LAMB2 LGALS1 LGALS3BP LHFPL6 LOXL1 LRP1 LTBP1 LTBP2 LTBP3 LTBP4 LUM MAP4 MFAP4 MFGE8 MGP MMP2 MRC2 MT-ATP6 MT-ATP8 MT-CO1 MT-CO2 MT-CO3 MT-CYB MT-ND1 MT-ND2 MT-ND3 MT-ND4 MT-ND4L MT-ND5 MXRA5 MXRA8 MYBPC3 MYH7 MYL2 MYL6 MYL7 MYL9 MYOM1 NBL1 NCAM1 NES NMRK2 NPPA NPPB NRAP NUPR1 P4HB PCOLCE PCOLCE2 PI16 PLAC9 PLEC POSTN PRELP PROS1 PSAP PTGIS PTMS RACK1 RNASE1 RPL10 RPL11 RPL13 RPL13A RPL15 RPL18 RPL18A RPL19 RPL28 RPL29 RPL3 RPL35 RPL36 RPL41 RPL7A RPL8 RPLP0 RPLP1 RPS11 RPS14 RPS15 RPS17 RPS19 RPS2 RPS27 RPS3 RPS5 RPS9 RPSA S100A11 S100A4 S100A6 SELENOM SERF2 SERPINE2 SERPINF1 SERPING1 SFRP4 SH3BGRL3 SMOC2 SOD3 SORBS2 SPARC SPARCL1 SPTBN1 SYNPO TAGLN TAGLN2 TCAP TCF4 TGM2 THBS4 TIMP1 TIMP2 TIMP3 TMSB10 TNNC1 TNNI1 TNXB TPM3 TTN UBB UBC UBL5 VCAN VIM XIRP2

Column: 41421_2022_490_MOESM16_ESM.xlsx-HCM1406A_SC1_vs_SC0-gene
Caption: the dysregulated genes and pathways in fibrotic versus non-fibrotic regions were identified (Supplementary Tables **S15**)  Table S15
Genes (182): A2M ACTA2 ACTB ACTG1 ADIRF AEBP1 AHNAK AIF1 ANXA1 ANXA2 ANXA5 APOD ARPC1B ASPN B2M BGN C1QA C1QB C1QC C1R C1S C3 C7 CALR CAVIN1 CCDC80 CCL2 CCL21 CCN2 CD14 CD63 CD74 CD99 CFD CFL1 CILP COL15A1 COL1A1 COL1A2 COL3A1 COL5A1 COL6A1 COL6A2 COL6A3 COL8A1 CRIP1 CST3 CYP1B1 DCN DPT ECM1 EEF1A1 EFEMP1 ELN EMILIN1 EMP1 EMP3 ENG ENO1 F13A1 FBLN1 FBLN2 FBLN5 FBN1 FLNA FN1 FSTL1 FTH1 FTL GNAI2 GSN H3-3B HLA-A HLA-B HLA-C HLA-DPA1 HLA-DPB1 HLA-DRA HLA-DRB1 HLA-DRB5 HLA-E HSP90B1 IFI27 IFITM2 IFITM3 IGF1 IGFBP4 IGFBP5 IGFBP6 IGFBP7 ITM2B KCTD12 LGALS1 LMNA LOXL1 LRP1 LTBP2 LTBP4 LUM LYZ MARCKS MFAP4 MFAP5 MGP MMP2 MRC2 MT-CO1 MXRA5 MYH11 MYH9 MYL6 NPPA NPPB PABPC1 PCOLCE PCOLCE2 PFN1 PLAC9 POSTN PPIA PPIB PRELP PTMA PTMS RACK1 RHOA RNASE1 RPL10 RPL12 RPL13 RPL13A RPL15 RPL18A RPL27A RPL28 RPL3 RPLP0 RPS11 RPS12 RPS15 RPS17 RPS18 RPS19 RPS2 RPS3 RPS6 RPS8 RPS9 RPSA S100A10 S100A11 S100A4 S100A6 SAMHD1 SELENOP SERPINE2 SERPINF1 SERPING1 SH3BGRL3 SMOC2 SPARC SPARCL1 TAGLN TAGLN2 TGFBI THBS4 TIMP1 TIMP2 TIMP3 TMSB10 TMSB4X TNC TNXB TPM3 TPM4 TUBA1A TUBA1B TUBB TYROBP VCAN VIM ZFP36L1

Column: 41421_2022_490_MOESM16_ESM.xlsx-HCM1406B_SC1_vs_SC0-gene
Caption: the dysregulated genes and pathways in fibrotic versus non-fibrotic regions were identified (Supplementary Tables **S15**)  Table S15
Genes (165): A2M ACTA2 ACTB ACTG1 ADIRF AEBP1 AHNAK AIF1 ANXA1 ANXA2 ANXA5 APOD ARPC1B ASPN B2M BGN C1QA C1QB C1QC C1R C1S C3 C7 CCDC80 CCL2 CCL21 CCN2 CD14 CD63 CD74 CD99 CFD CFL1 CILP COL1A1 COL1A2 COL3A1 COL5A1 COL6A1 COL6A2 COL6A3 COL8A1 CRIP1 CST3 CTSB CYP1B1 DAB2 DCN DPT EEF1A1 EFEMP1 ELN EMILIN1 EMP1 EMP3 ENG ENO1 F13A1 F2R FBLN1 FBLN2 FBN1 FCER1G FLNA FN1 FSTL1 FTL GNAI2 GSN H3-3B HLA-A HLA-B HLA-DPA1 HLA-DPB1 HLA-DRA HLA-DRB1 HLA-DRB5 HLA-E IFI27 IFITM2 IFITM3 IGF1 IGFBP4 IGFBP5 IGFBP6 IGFBP7 ISLR ITM2B KCTD12 LGALS1 LOXL1 LRP1 LTBP2 LTBP4 LUM LYZ MARCKS MFAP4 MFAP5 MGP MMP2 MRC2 MXRA5 MYL6 NPPA NPPB PABPC1 PCOLCE PCOLCE2 PFN1 PI16 PLAC9 POSTN PPIA PPIB PRELP PTMA PTMS RACK1 RHOA RNASE1 RPL10 RPL12 RPL13 RPL13A RPL28 RPL3 RPLP0 RPS11 RPS18 RPS19 RPS2 RPS8 RPSA S100A10 S100A11 S100A4 S100A6 SELENOP SERPINE2 SERPINF1 SERPING1 SH3BGRL3 SPARC SPARCL1 TAGLN TAGLN2 TGFBI THBS4 TIMP1 TIMP2 TIMP3 TMSB10 TMSB4X TNC TNXB TPM3 TPM4 TUBA1A TUBA1B TUBB TYROBP VCAN VIM ZFP36L1

Column: 41421_2022_490_MOESM16_ESM.xlsx-HCM1267D_SC1_vs_SC0-gene
Caption: the dysregulated genes and pathways in fibrotic versus non-fibrotic regions were identified (Supplementary Tables **S15**)  Table S15
Genes (174): A2M ACTA2 ACTB ACTG1 ADIRF AEBP1 AGT ANXA2 APOD APOE ASPN B2M BGN C11orf96 C1QA C1QB C1R C1S C7 CALD1 CAVIN1 CCDC80 CCN2 CD63 CD74 CD99 CES1 CFD CFH CFL1 CLDN5 CLU COL15A1 COL18A1 COL1A1 COL1A2 COL3A1 COL4A1 COL6A1 COL6A2 COL6A3 COMP CRIP1 CSRP1 CST3 CXCL12 DCN DEPP1 DPT EEF1A1 EFEMP1 EGFL7 EMILIN1 ENG EPAS1 F2R FBLN1 FBLN2 FBLN5 FBN1 FCGRT FLNA FMOD FN1 FSTL1 FTL GNAI2 GSN H3-3B HLA-A HLA-B HLA-C HLA-DPA1 HLA-DPB1 HLA-DRA HLA-DRB1 HLA-E ID1 ID3 IFI27 IFI6 IFITM1 IFITM2 IFITM3 IGFBP3 IGFBP4 IGFBP5 IGFBP7 INMT ISLR ITIH5 ITM2B KCTD12 LAMB1 LAMC1 LOXL1 LRP1 LSP1 LTBP2 LTBP3 LTBP4 LUM LY6E MARCKS MCAM MGP MMP2 MRC2 MUSTN1 MXRA8 MYH11 MYH9 MYL6 NBL1 NHERF2 NOTCH3 PABPC1 PCOLCE PECAM1 PFN1 PLAC9 PODN POSTN PPP1R14A PRELP PTMA PTMS PTN RACK1 RGS5 RHOA RNASE1 RPL12 RPL13 RPL28 RPL3 RPS11 RPS8 S100A10 S100A11 S100A4 S100A6 SCN7A SELENOM SELENOP SERPINE2 SERPINF1 SERPING1 SFRP4 SH3BGRL3 SMOC2 SOD3 SPARC SPARCL1 TAGLN TAGLN2 TCF4 TGFBI THBS4 TIMP1 TIMP2 TIMP3 TM4SF1 TMSB10 TMSB4X TNXB TSC22D3 TUBA1A TUBA1B TYROBP VCAN VIM VWF ZFP36L1

Column: 41421_2022_490_MOESM10_ESM.xlsx-FB-Gene
Caption: two conditions were identified and clustered into 7 gene clusters (Fig. 2i; Supplementary Table **S9**)  Table S9
Genes (431): ABCA9 ABCG2 ABTB3 ACADL ADAM12 ADAM22 ADAMTS17 ADAMTS19 ADAMTS2 ADAMTS5 ADAMTS6 ADAMTS9 ADAMTSL2 ADAMTSL3 ADGRE2 ADH1B AEBP1 AGBL3 AGMO AGT AGTR1 AJAP1 AK5 ALDH1A2 ALDH1A3 ANGPT1 ANKRD33B ANKS1B ANO1 APBB1IP APCDD1 APCDD1L APOD APOE APOLD1 ARFGEF3 ARHGEF28 ASTN1 AZIN2 BCAT1 BCL2 BICD1 BMP6 BRINP1 C10orf90 C11orf58 C1QTNF7 C1orf185 CACNA1D CADM1 CADM2 CALCB CATSPERB CATSPERT CAV3 CC2D2B CCBE1 CCDC102B CCDC148 CCDC170 CCDC68 CCDC80 CCN1 CCN2 CD44 CDH20 CDK15 CDK8 CDKN3 CEMIP CENPP CFD CHODL CHRDL1 CHST9 CHSY3 CILP CIMIP6 CLU CNBD1 COL10A1 COL12A1 COL14A1 COL1A1 COL21A1 COL22A1 COL24A1 COL28A1 COL4A6 COL6A6 COL8A1 COLGALT2 CPA6 CPE CPXM2 CRACD CRISPLD1 CRISPLD2 CSMD3 CST3 CYP4Z1 CYSLTR2 DCDC2C DCHS2 DCLK2 DDAH1 DGKB DGKI DIO2 DIPK2A DLK1 DNAI7 DNER DOCK10 DOK5 DOK6 EDA EDIL3 EDNRA EFCAB11 EFHD1 ELAPOR2 ELL2 EML5 ENAH ENC1 ENOX1 ENOX2 ENPP2 EPHA6 EPSTI1 ERG ERI2 EYA2 EYS FAAH2 FAM107B FAM20A FAM9B FAP FAT4 FBLN1 FBXL13 FGF1 FGF10 FGF12 FGF14 FGF7 FMO1 FMOD FN1 FNDC1 FOS GALNT13 GALNT15 GALNT18 GALR1 GAP43 GDF7 GEM GFRA1 GLIS1 GNA14 GPC6 GPM6B GREB1L GRIA3 GRIN2B GRM5 GSN GUCY1A1 GUCY1A2 HAPLN1 HMCN1 HMCN2 HS3ST2 HS3ST3A1 HS3ST3B1 HS6ST2 HTR4 IFI44L IGFBP5 IL1RAPL1 IL1RAPL2 IL34 INHBA INSYN2B IQCH IQGAP2 ITGA1 ITGA10 ITGA2 ITGA4 ITGA8 ITGBL1 JAKMIP2 JPH1 KANK1 KAZN KCNH8 KCNIP1 KCNIP4 KCNMA1 KCNMB2 KCNN3 KCNQ5 KCNS3 KCTD8 KIAA1549L KIAA1671 KIRREL3 KITLG KLHL4 LAMC3 LBH LDLRAD3 LDLRAD4 LEF1 LEPR LIN7A LINGO2 LMO7 LRMDA LRRC3B LRRC4C LRRTM4 LSAMP LTBP2 LUM LZTS1 MALRD1 MAMDC2 MAML3 MAN1A1 MAOA MAP1B MCC MCF2L2 MED12L MEOX1 MEOX2 MGAT4C MGP MGST1 MME MMP16 MOB3B MOXD1 MPPED1 MROH9 MTHFD1L MTMR8 MTSS1 MXRA5 MYH13 MYO1D MYO3B MYO5B MYOC MYRIP NALCN NALF1 NAV2 NAV3 NCKAP5 NECAB1 NEDD4L NKAIN3 NMD3 NMNAT2 NNMT NOX4 NPAS2 NPFFR2 NREP NRG3 NRK NRP1 NRXN3 NTM NTN1 NTN4 OSBPL10 OSBPL6 P3H2 PBX1 PCED1B PCNX2 PCSK6 PDE10A PDE1C PDE3B PDE4B PDE7B PDE8B PDLIM3 PDZRN4 PENK PHACTR3 PI15 PI16 PIK3C2G PITPNC1 PLA2G5 PLCXD3 PLEKHG1 PLPPR4 PLPPR5 PLXNC1 POSTN POU2F3 PPARG PRAG1 PRELP PRICKLE1 PRKCH PRR16 PRRX1 PSMA1 PTCH2 PTCHD1 PTGFR PTGIS PTN PTPRE PWWP3B PXDNL RAD51B RAI2 RANBP3L RAPGEF4 RASEF RASGRF2 RBFOX1 RGS17 RGS4 RGS5 RHOBTB1 RIGI RIPOR3 RPS6KA2 RSAD2 RSPO3 RUNX1 RUNX2 RXRG RYR3 SAMD5 SCARA5 SCN8A SCN9A SDK2 SEMA3C SEMA5A SERPINE1 SERPINE2 SEZ6L SFRP4 SGIP1 SHROOM2 SHROOM3 SHROOM4 SIPA1L1 SLAIN1 SLC16A9 SLC20A1 SLC24A2 SLC44A5 SLC4A7 SLC4A8 SLC9A7 SLC9C1 SLFN12L SMAD9 SMOC2 SNTG1 SORCS1 SPAG17 SPARC SPOCK1 ST8SIA4 STAT1 STK32B SULF1 SULF2 SVEP1 SVIL SYBU SYCP2L SYN3 TAFA2 TANC2 TBC1D32 TBX15 TC2N TENM1 TENM2 TENM4 TEX9 TGFBI THBS4 TIMP1 TLL2 TMEM132C TMEM232 TNC TOP6BL TOX2 TP63 TPD52 TRABD2B TRIM9 TSHR TWIST2 TYR UACA USP53 VAV3 VCAN WNK2 WNK3 WNT5B XG XKR6 XYLT1 ZC3H12B ZNF365 ZNF385B ZNF385D ZNF804B ZSCAN31
